Gene lists read by software from the paper's tables and supplementary files (Rummagene). Names were converted to human gene symbols, whatever the organism studied; row order is not kept.

Genes (393): NOTO, LMX1A, FOXO3, PAX4, TFEC, MYC, SPIC, RFX3, LEF1, NFIA, ZIC3, TEAD3, HSF2, EOMES, FOXA1, PHOX2A, ZBTB7B, POU5F1, HOXB2, SREBF1, TP73, ETV3, SPI1, E2F8, TFAP4, RREB1, GSX2, PRRX1, MYB, BACH2, GLIS1, MEIS3, IRF7, CEBPB, TEF, HOXC13, GSC, ZIC1, TBX2, ETV4, TBX21, MNX1, HOXC11, TCF4, SP4, MEOX1, NR3C2, ISL2, STAT3, BCL6B, ONECUT1, E2F3, HOXB13, GCM1, ZBTB18, GLIS3, FLI1, IRF4, HINFP, HEY1, FOXK1, RORB, BSX, ZBTB7A, E2F4, ELK3, HOXA5, VAX1, CEBPD, ZSCAN4, CREB1, FOXK2, EMX1, KLF14, ZEB1, CEBPG, SP2, GSC2, TBX1, RARA, RAX2, HES5, RFX4, NKX6-2, HIC2, TBX5, ETV1, HOXA2, HOXD13, JDP2, EVX1, GRHL1, CUX1, ESX1, PDX1, POU2F2, NR3C1, POU4F2, POU2F1, POU3F4, POU5F1B, RXRB, SPDEF, TP53, SP3, RFX5, TBX15, EGR3, GMEB2, HESX1, MEOX2, NKX6-1, IRF8, ERF, MITF, SOX10, FOXD2, RBPJ, KLF5, NKX2-8, MLXIPL, ATF7, PRDM1, NEUROD2, FOXI1, CEBPE, ESRRB, PROP1, RAX, BHLHE23, MEIS1, HIF1A, ZNF282, IRF1, RUNX2, HOXD11, FOXP1, MGA, BATF3, IRF3, MAX, HSF4, SP8, ALX3, XBP1, TFAP2B, FOXP3, ZBTB33, TFCP2, TBR1, MZF1, ETV6, VAX2, TFAP2A, OTX1, TCF7L2, THAP1, CREB3, HNF4G, ZNF410, PAX5, ETV5, TEAD1, POU4F3, USF2, ZNF384, TFDP1, CEBPA, E2F2, SIX2, BARHL2, NFATC3, NEUROG2, VDR, FOXF2, SP1, BHLHE41, PBX2, MSC, POU3F1, SIX1, RORC, FOXH1, PKNOX1, CDX1, VSX1, POU1F1, MAFK, FOXC1, GRHL2, ELK1, KLF4, EBF1, EGR4, RXRG, PLAG1, TEAD4, HOXB3, TFAP2C, ZIC4, RUNX3, SPIB, GLIS2, LHX6, TWIST1, FOXD1, MYF6, DBP, SOX4, E2F7, LHX9, MSX1, MEF2C, PBX1, ESR2, NFIL3, GATA5, LHX2, DMRT3, GCM2, YY2, ERG, SCRT1, TBX20, MNT, POU3F3, NR4A1, HLF, YY1, POU6F2, CENPB, FOXB1, EHF, SRF, CUX2, USF1, ELF4, VSX2, ELK4, IRF5, GATA2, SOX15, FOS, OTX2, JUNB, KLF9, SMAD3, E2F1, HOXA13, ONECUT2, GBX2, NFE2, SHOX, DUX4, FOXL1, TFE3, EVX2, FOXG1, SRY, NKX3-2, SOX13, TCF7L1, NR2F2, RFX2, HES7, GBX1, ELF3, MAFG, CTCF, ONECUT3, E2F6, JUND, GLI2, CREB3L1, HOXD12, PKNOX2, LBX1, MIXL1, TBX4, POU4F1, BARX1, LBX2, ZNF143, ESR1, MYBL1, HOXC10, MEF2D, FOXO6, DLX6, ZNF740, IRF2, REL, NFATC2, OLIG2, NFKB1, ISX, ATF4, ZNF354C, MEIS2, ZNF263, ETV2, HOXA10, NR4A2, CDX2, RHOXF1, NFIC, SOX9, ZBED1, EMX2, PITX3, MSX2, NRL, TCF3, EN2, GATA6, SREBF2, SCRT2, CTCFL, RORA, NFYA, FOXC2, FOXO4, NR1H4, MAFF, LMX1B, ZBTB7C, POU3F2, TBX19, HOXC12, SNAI2, HNF1A, TFEB, OLIG3, BHLHE22, ID4, NRF1, MLX, HNF1B, MYBL2, MXI1, MEF2B, NR2C2, OLIG1, MYCN, EN1, FIGLA, IRF9, NFYB, ELF1, FEV, KLF13, GSX1, NFKB2, VENTX, NEUROD1, MEF2A, JUN, REST, NHLH1, KLF16, NKX2-3, PAX3, STAT1, TBXT, FOSL2, ASCL1, BHLHE40, HEY2, TGIF1, ETS1, UNCX, GATA3, PPARG, ELF5, TEAD2, FOSL1, FOXP2, ZNF24, POU6F1, NFIX, PBX3, RELB, EGR1, NR2F1, RELA, TP63, PAX7, DUXA, MTF1, TGIF2, EGR2, INSM1, HSF1
Column: elife-66512-supp11.xlsx-LSK_chromVAR-gene_name
Caption: 1C and the majority of LSK clusters (Figure 5E, Figure 5—figure supplement 1D and **Supplementary file 11**)  Table of ChromVar transcription factor (TF) motif activity score enrichment in Lin-, c-Kit+, Sca1+ (LSK) and hematopoietic stem cell (HSC) single-cell chromatin accessibility sequencing (scATAC) clusters.ChromVar motif activity score enrichment for HSC and LSK scATAC clusters

Genes (400): FLI1, MSC, TBX1, FOS, MNX1, HOXC11, GSC, KLF13, BHLHE40, HOXB13, GRHL2, GSX2, GLI2, ETV1, HOXC10, VDR, OLIG3, LEF1, RAX2, MSX1, SOX4, RFX2, HNF1A, ZBED1, NFYA, BHLHE41, ZNF263, DBP, YY2, MTF1, CDX1, SP3, PBX2, ETS1, ISL2, FOXP2, POU3F4, E2F3, BCL6B, HESX1, FOXI1, GSX1, SP8, FOXC1, ZNF24, TP63, RBPJ, NFE2, GLIS2, MZF1, PKNOX1, FOXD2, PHOX2A, CREB1, PAX4, FOXO3, HIF1A, TFAP2A, ZSCAN4, HLF, TBX21, PAX3, NR4A1, STAT3, TCF3, CUX2, CLOCK, ATF7, POU2F2, EGR1, MAFG, ZBTB7C, ZBTB7A, IRF5, CEBPB, LBX1, CREB3, MYF6, NRL, ELK1, PBX1, RORB, ID4, FOXO4, EN1, BHLHE23, NFIL3, IRF4, PPARG, FOXO6, ZEB1, TFDP1, JUND, CENPB, HOXD11, FOXC2, LHX2, NKX3-2, ETV4, SP1, RORC, CEBPE, NEUROG2, ATF4, ETV3, ESX1, POU3F3, TEAD1, HEY2, TBX20, ETV6, DLX6, NR2F1, RREB1, TBX19, EVX2, FOXD1, NEUROD1, SP4, FOSL2, SPIB, HOXC13, CREB3L1, VAX1, ZBTB33, FIGLA, IRF8, NRF1, ZNF410, NKX6-1, OLIG2, HES7, MEF2B, TBX2, FOXB1, NR4A2, POU5F1, TBX4, REL, NFIA, ZBTB7B, ZNF384, NFATC3, TEF, RXRG, ELF5, HES5, RELB, LMX1A, NR3C2, STAT1, HOXD13, FOXP1, MEOX1, POU5F1B, PRRX1, HOXA10, NFIX, ZNF740, MAFK, ETV5, MNT, OTX2, EGR2, PRDM1, EBF1, RFX3, FOSL1, TCF7L2, PROP1, SPI1, FOXH1, TEAD3, FOXK1, HOXC12, RUNX2, ELK4, SOX21, PAX7, E2F1, MYB, POU2F1, SRY, HMBOX1, ZIC1, MYCN, NKX6-2, IRF2, HSF4, ALX3, E2F2, ASCL1, NKX2-8, OLIG1, MYBL1, XBP1, GRHL1, MEIS3, NEUROD2, YY1, PKNOX2, EVX1, EOMES, PAX9, RFX5, NFKB1, KLF4, ZIC4, POU4F2, CEBPD, TBX15, POU4F1, TFAP4, THAP1, IRF7, BSX, GMEB2, POU3F1, FEV, GATA3, RORA, HEY1, TGIF2, ZNF282, ZBTB18, MITF, SREBF1, INSM1, CUX1, SRF, RFX4, EGR4, LHX6, ZNF143, TFCP2, MIXL1, MYBL2, POU1F1, MEIS2, IRF3, KLF16, ELK3, NFYB, SIX1, NR1H4, TFE3, NKX2-3, SOX13, PBX3, RARA, BATF3, RHOXF1, POU6F1, CTCFL, ERF, EHF, MEF2C, RUNX3, NFATC2, TFEC, HOXD12, TBR1, SOX10, ZNF354C, TEAD2, RELA, TFEB, LHX9, SOX9, IRF9, ONECUT3, HSF1, FOXF2, EMX1, REST, SOX15, MGA, IRF1, E2F6, MEF2D, MYC, POU6F2, FOXG1, MLX, OTX1, MEOX2, MAX, LMX1B, HOXA5, CDX2, ELF1, KLF5, NR2C2, POU3F2, VSX1, FOXK2, VSX2, LBX2, TFAP2C, TFAP2B, SPIC, SPDEF, SIX2, FOXA1, HINFP, HNF4G, ESR2, PDX1, RAX, TBX5, GSC2, NR2F2, ELF4, ELF3, GATA6, JUN, GCM1, HOXB3, SCRT2, TWIST1, ETV2, TGIF1, HNF1B, FOXP3, JUNB, NOTO, HOXB2, DUXA, GATA2, EMX2, HIC2, VENTX, USF1, CEBPA, MLXIPL, POU4F3, NFKB2, TEAD4, TP73, HOXA13, SCRT1, NHLH1, RXRB, PAX1, FOXL1, ZIC3, E2F7, GLIS1, GATA5, SREBF2, GCM2, PLAG1, BHLHE22, VAX2, ONECUT1, KLF9, ISX, SOX8, BARX1, ESRRB, ERG, TCF4, TBXT, BARHL2, JDP2, HSF2, GLIS3, SP2, EGR3, SMAD3, TP53, BACH2, TCF7L1, E2F8, PROX1, GBX1, MAFF, DUX4, DMRT3, MEIS1, USF2, GBX2, NR3C1, MEF2A, CEBPG, EN2, UNCX, ESR1, HOXA2, E2F4, PAX5, ONECUT2, MXI1, PITX3, NFIC, SNAI2, MSX2, KLF14, CTCF, SHOX
Column: elife-66512-supp11.xlsx-HSC_chromVAR-V1

Paper: PMC8700284
